Paper: PMC9640723 (part 4 of 9)
Gene lists read by software from the paper's tables and supplementary files (Rummagene). Names were converted to human gene symbols, whatever the organism studied; row order is not kept.

Column: 41467_2022_34523_MOESM11_ESM.xlsx-Recurrence_del_genes_conf_90-5q13_2
Caption: by tumor type (Fig. 2c, d; Supplementary Figs. 4f, g and 5a–d; Supplementary Data **9**)  Dataset 9
Genes (193): PLK2, ARSK, HSPB3, GTF2H2C_2, ERAP1, IPO11, SREK1IP1, SLC38A9, ZCCHC9, CHD1, PLPP1, RASGRF2, SV2C, TRIM23, GPX8, BDP1, OCLN, ATG10, ERAP2, FST, RASA1, KIAA0825, GPR150, RNF180, GFM2, TENT2, FGF10, NDUFS4, ERCC8, PPWD1, ANKRD55, MBLAC2, SPZ1, CENPH, HCN1, ANKRD31, TMEM167A, CMYA5, ANKRA2, ADAMTS6, RHOBTB3, TMEM171, DIMT1, ERBIN, FAM169A, CERT1, GZMA, FAM81B, ARB2A, HTR1A, SERF1B, TBCA, SLC30A5, PIK3R1, HEXB, ZNF366, ELOVL7, MEF2C, IQGAP2, HAPLN1, ARSB, ITGA2, FAM151B, ADGRV1, ACTBL2, CDC20B, MIER3, MRPS27, SNX18, SHISAL2B, PELO, LHFPL2, DDX4, RPS23, TRAPPC13, BTF3, ESM1, ZFYVE16, THBS4, BHMT, ARL15, CD180, SSBP2, CKMT2, NDUFAF2, FOXD1, CDK7, ISL1, CCDC125, MRPS30, RGMB, MSH3, F2R, SLF1, SMN2, PARP8, SCAMP1, SKIC3, SETD9, MOCS2, EDIL3, GLRX, PCSK1, NR2F1, PDE4D, CCNO, TMEM174, BHMT2, POLR3G, DEPDC1B, RGS7BP, ARRDC3, PTCD2, EMB, CETN3, MCTP1, RFESD, ACOT12, KGD4, AGGF1, CRHBP, DHX29, ELL2, CAST, GTF2H2C, GAPT, IL6ST, TMEM161B, COX7C, FCHO2, POC5, GZMK, ARHGEF28, F2RL1, LYSMD3, GCNT4, SERINC5, UTP15, MAP1B, NNT, SMN1, PDE8B, MCIDAS, NLN, LNPEP, LRRC70, MTX3, MCCC2, MTREX, NSA2, ZSWIM6, SREK1, CCNB1, GPBP1, ENC1, RAD17, AP3B1, MAST4, KIF2A, SERF1A, ITGA1, POLK, CCNH, HMGCR, TNPO1, VCAN, GTF2H2, DMGDH, F2RL2, JMY, POU5F2, SMIM15, RAB3C, SGTB, WDR41, HOMER1, MAP3K1, CWC27, LIX1, XRCC4, TAF9, CARTPT, S100Z, MARVELD2, ZBED3, CENPK, NAIP, SPATA9, OTP, DHFR, IL31RA, ANKRD34B, RIOK2

Column: 41467_2022_34523_MOESM11_ESM.xlsx-Recurrence_del_genes_conf_90-1p36_33
Caption: by tumor type (Fig. 2c, d; Supplementary Figs. 4f, g and 5a–d; Supplementary Data **9**)  Dataset 9
Genes (155): C1orf174, THAP3, ANKRD65, PER3, PGD, FAAP20, KLHL21, PLCH2, PRDM16, CCDC27, PIK3CD, KCNAB2, PARK7, CIROZ, VAMP3, SLC45A1, AGTRAP, ACOT7, RER1, ARHGEF16, ATAD3B, CLCN6, KIAA2013, FBXO6, OR4F5, CEP104, ESPN, NPPA, MTOR, MFN2, EXOSC10, NADK, ACAP3, RERE, AJAP1, ANGPTL7, OR4F29, VWA1, ZBTB48, SLC2A7, B3GALT6, TPRG1L, RBP7, MASP2, SDF4, HES3, MXRA8, TTLL10, ATAD3C, NMNAT1, INTS11, LZIC, GPR157, DNAJC11, ACTRT2, ICMT, PANK4, PRXL2B, FBXO2, TNFRSF4, PHF13, RNF207, UBE2J2, MAD2L2, PEX14, ENO1, KLHL17, SCNN1D, CPTP, TNFRSF14, TMEM201, NOL9, KIF1B, PLEKHG5, UBE4B, MORN1, PRKCZ, DFFA, MIIP, TNFRSF9, AGRN, WRAP73, SLC2A5, TNFRSF1B, ATAD3A, OR4F3, CALML6, CORT, CFAP74, ERRFI1, HES2, DFFB, SKI, TARDBP, C1orf159, SPSB1, TMEM278, DRAXIN, PEX10, DVL1, CTNNBIP1, DISP3, CCNL2, RNF223, CAMTA1, UTS2, PERM1, FBXO44, SLC35E2B, TNFRSF18, TNFRSF25, C1QTNF12, CHD5, NPPB, OR4F16, TP73, CDK11A, CASZ1, LRRC47, MRPL20, CLSTN1, UBIAD1, FNDC10, NPHP4, MMEL1, PLOD1, SSU72, TMEM240, MEGF6, PUSL1, TAS1R3, TNFRSF8, SAMD11, TTC34, MIB2, AURKAIP1, PLEKHN1, HES4, CA6, CENPS-CORT, RPL22, H6PD, MTHFR, ISG15, HES5, GNB1, GABRD, SRM, TAS1R1, SLC25A33, MMP23B, TMEM52, GPR153, NOC2L, CDK11B

Column: 41467_2022_34523_MOESM11_ESM.xlsx-Recurrence_del_genes_conf_90-10q24_1
Caption: by tumor type (Fig. 2c, d; Supplementary Figs. 4f, g and 5a–d; Supplementary Data **9**)  Dataset 9
Genes (215): BTRC, XPNPEP1, PGAM1, PDCD11, TLX1, GRK5, MCMBP, AVPI1, CC2D2B, CALHM2, TAF5, ARL3, DNTT, HELLS, VTI1A, TBC1D12, HPS1, LDB1, DNMBP, TRIM8, TRUB1, SFR1, HIF1AN, ARHGAP19, PITX3, PLPP4, ENTPD7, CFAP58, PKD2L1, ABLIM1, EXOC6, BTAF1, NRAP, NFKB2, MYOF, INPP5F, PNLIPRP3, SCD, SPMIP5, PNLIPRP2, IDE, CYP17A1, FGF8, C10orf95, CNNM2, CALHM1, SFXN4, NOC3L, CASP7, TECTB, HHEX, VAX1, ATRNL1, PDCD4, CNNM1, ZNF518A, OPALIN, NPM3, NKX2-3, ANKRD2, SLC68A1, CUTC, RGS10, NDUFB8, CCDC172, HPS6, GFRA1, DCLRE1A, GOLGA7B, ADRB1, FAM204A, BLNK, FRAT1, MORN4, PIK3AP1, EMX2, PCGF6, ARMH3, GPAM, SH3PXD2A, CYP26C1, UBTD1, CYP2C18, PNLIPRP1, CHUK, MXI1, SLC18A2, ACSM6, NOLC1, CALHM3, POLL, SLIT1, SMC3, RBP4, RBM20, TDRD1, TM9SF3, PLEKHS1, PDZD8, COX15, NEURL1, ALDH18A1, CUEDC2, HSPA12A, KAZALD1, CFAP43, CCDC186, PDLIM1, BORCS7, COL17A1, SHTN1, BAG3, ITPRIP, FBXW4, CYP26A1, CWF19L1, NANOS1, LBX1, SMNDC1, CPN1, CACUL1, SLC25A28, CPEB3, GOT1, SORCS1, SEC31B, WBP1L, PPRC1, STN1, LZTS2, LCOR, ATP5MK, ADRA2A, FHIP2A, CCNJ, GSTO2, SEMA4G, ZDHHC6, HPSE2, FRA10AC1, R3HCC1L, PDZD7, ERLIN1, CEP55, DUSP5, LGI1, FGFBP3, RRP12, FRAT2, PRDX3, CYP2C19, SLF2, TCF7L2, MRPL43, MMS19, PI4K2A, EIF3A, FFAR4, ADD3, PDE6C, INA, SFRP5, SHOC2, ACSL5, VWA2, ELOVL3, HOGA1, DENND10, TLL2, TIAL1, PYROXD2, KIF11, SLC35G1, CRTAC1, HABP2, BLOC1S2, ENTPD1, GSTO1, C10orf62, NHLRC2, CYP2C9, EXOSC1, SUFU, PSD, CYP2C8, RAB11FIP2, AFAP1L2, PLCE1, PNLIP, SORBS1, SFXN3, LOXL4, ENO4, WNT8B, SLK, MARVELD1, ABCC2, OGA, BBIP1, AS3MT, TCTN3, DPCD, ACTR1A, PRLHR, SEC23IP, KCNIP2, SORCS3, PAX2, NT5C2, GBF1, SFXN2, ZDHHC16, KCNK18, ZFYVE27, FBXL15

Column: 41467_2022_34523_MOESM11_ESM.xlsx-Recurrence_del_genes_conf_90-9q34_3; 41467_2022_34523_MOESM11_ESM.xlsx-Breast_del_genes_conf_90-9q34_3
Caption: by tumor type (Fig. 2c, d; Supplementary Figs. 4f, g and 5a–d; Supplementary Data **9**)  Dataset 9
Genes (127): RXRA, NRARP, KCNT1, DIPK1B, OBP2B, FCN2, ARRDC1, CEL, MRPL41, ABCA2, RABL6, SLC2A6, RALGDS, GPSM1, TOR4A, GBGT1, WDR5, RNF224, TMEM250, MED27, NSMF, BRD3, UAP1L1, MAN1B1, SAPCD2, TUBB4B, DPP7, FAM163B, MYMK, LCN6, NOTCH1, TTF1, DNLZ, TPRN, LRRC26, LCN9, DBH, CYSRT1, RPL7A, PAEP, SURF2, PAXX, CIMIP2A, NELFB, GTF3C4, GRIN1, CCDC183, CARD9, PTGDS, SEC16A, PMPCA, AGPAT2, TRAF2, CLIC3, ANAPC2, TSC1, BARHL1, LCNL1, LCN10, REXO4, NDOR1, NOXA1, ABO, NTNG2, NPDC1, EHMT1, PNPLA7, INPP5E, LCN1, PIERCE1, SLC34A3, SURF4, MAMDC4, LHX3, GTF3C5, CAMSAP1, ENTR1, ZMYND19, FCN1, CACNA1B, NACC2, UBAC1, GLT6D1, OBP2A, BRD3OS, ADAMTSL2, EGFL7, LCN12, STPG3, TMEM203, OLFM1, VAV2, AJM1, PHPT1, SURF1, C8G, MRPS2, RNF208, STKLD1, FBXW5, LCN15, DDX31, COL5A1, SETX, QSOX2, PPP1R26, MED22, SURF6, SPACA9, SNAPC4, DPH7, SSNA1, FUT7, ADAMTS13, ENTPD2, TMEM141, EDF1, EXD3, SARDH, LCN8, GFI1B, SOHLH1, AK8, RAPGEF1, ENTPD8, CACFD1, CFAP77

Column: 41467_2022_34523_MOESM11_ESM.xlsx-Recurrence_del_genes_conf_90-5q35_3
Caption: by tumor type (Fig. 2c, d; Supplementary Figs. 4f, g and 5a–d; Supplementary Data **9**)  Dataset 9
Genes (33): MAPK9, OR4F3, ZFP62, SCGB3A1, RUFY1, RACK1, MGAT1, LTC4S, BTNL9, OR4F16, ADAMTS2, CANX, RNF130, TRIM41, TRIM52, RASGEF1C, MRNIP, OR2Y1, TBC1D9B, ZNF354C, HNRNPH1, BTNL3, GFPT2, FLT4, OR4F29, CBY3, BTNL8, SQSTM1, OR2V2, MAML1, CNOT6, TRIM7, MGAT4B

Column: 41467_2022_34523_MOESM11_ESM.xlsx-Recurrence_del_genes_conf_90-10q26_3
Caption: by tumor type (Fig. 2c, d; Supplementary Figs. 4f, g and 5a–d; Supplementary Data **9**)  Dataset 9
Genes (76): TACC2, PWWP2B, ADAM8, CPXM2, PRAP1, CALY, ADGRA1, IKZF5, FUOM, NKX6-2, PAOX, NKX1-2, MTG1, BTBD16, HMX3, ECHS1, CLRN3, INSYN2A, PLEKHA1, MKI67, DMBT1, TCERG1L, NPS, ADAM12, ABRAXAS2, FANK1, DUX4, DPYSL4, UROS, BNIP3, TEX36, PPP2R2D, CTBP2, ACADSB, C10orf90, HTRA1, CHST15, FOXI2, DHX32, CUZD1, FAM24B, GLRX3, STK32C, ZRANB1, FRG2B, JAKMIP3, EDRF1, INPP5A, EEF1AKMT2, BUB3, MMP21, TUBGCP2, OAT, BCCIP, SPRN, HMX2, LRRC27, ZNF511, FAM53B, LHPP, PTPRE, CYP2E1, C10orf120, PSTK, KNDC1, EBF3, MGMT, GPR26, UTF1, ARMS2, DOCK1, SYCE1, C10orf88, FAM24A, CFAP46, VENTX

Column: 41467_2022_34523_MOESM11_ESM.xlsx-Recurrence_del_genes_conf_90-5q22_1
Caption: by tumor type (Fig. 2c, d; Supplementary Figs. 4f, g and 5a–d; Supplementary Data **9**)  Dataset 9
Genes (6): TMEM232, TSLP, SLC25A46, CAMK4, WDR36, STARD4

Column: 41467_2022_34523_MOESM11_ESM.xlsx-Recurrence_del_genes_conf_90-1p36_12
Caption: by tumor type (Fig. 2c, d; Supplementary Figs. 4f, g and 5a–d; Supplementary Data **9**)  Dataset 9
Genes (1787): OPTC, MTFR1L, NEGR1, RPS6KC1, EFNA1, S100A11, DSTYK, ST7L, SLC5A9, RER1, EDEM3, UBE2U, STX6, SPEN, BEST4, CACHD1, C1orf52, ZZZ3, DPM3, NOL9, PDZK1, MAB21L3, RAB25, FRRS1, B4GALT2, C1orf74, MARCKSL1, ACOT7, RHBG, C1orf116, BSND, CFHR1, OTUD3, SSBP3, CRYZ, CAMTA1, MRPL20, SMG5, LCE4A, ZNHIT6, GPHRB, SCAMP3, TNR, S100A2, BOLA1, LAMTOR2, SKI, CD48, PRKACB, S1PR1, TAFA3, CPTP, PDE4DIP, CFHR3, EFHD2, AGBL4, GADD45A, PRDX6, FAM43B, ZMPSTE24, PIGV, TP73, FCRL6, PRCC, SHE, ODF2L, CASQ2, SELENBP1, RCOR3, SLC25A24, ANKRD65, AQP10, SPSB1, DARS2, PMF1, THAP3, RNF220, IVNS1ABP, TNNI3K, CAP1, HSD17B7, PPP2R5A, S100A9, TRIM33, DDAH1, SLC44A5, LRRC41, FAM131C, TDRKH, SYPL2, C1orf174, AGRN, TEX35, RPA2, SLC6A17, EPHA10, EFCAB14, PPP1R15B, PADI4, TAL1, PKP1, CNKSR1, ARNT, SPTA1, RPL11, SOAT1, PDPN, NSL1, AK2, ID3, ZNF691, PGD, SPAG17, MRPL37, VWA1, CFAP57, SAMD13, EPHX1, GSTM4, NBPF11, CR1, UCHL5, DYRK3, FPGT-TNNI3K, TEX38, H2BC18, GUCA2B, SMAP2, PIP5K1A, TNNI1, CDK11B, RUMY4, DDX20, ANGEL2, SPATA21, NBL1, PEF1, LCE3B, ACBD6, LRRC42, FLG, DYNLT5, PRAMEF15, PRAMEF22, DNAJC6, BATF3, ZBED6, RSPO1, HNRNPR, UFC1, PERM1, IFT25, COL16A1, SLC16A1, TMEM54, UBL4B, UBXN11, FPGT, H4C14, ZNF436, IL20, PIAS3, TRIM62, CFAP126, BCL2L15, SMPDL3B, CLCA4, ARHGEF11, TOR3A, TAF12, NME7, RAD54L, FCRL1, ELOA, ZNF362, INPP5B, S100A1, PTCH2, LSM10, TENT5B, SRP9, CD1D, TCHH, FCRL3, CHI3L2, F13B, TMOD4, CMPK1, FCN3, ADPRS, LCE2C, XKR8, CORT, ITPKB, DTL, SLC60A1, TARDBP, NBPF6, SDC3, SLC9C2, CFAP276, ADORA1, MPL, PLEKHN1, TRAF5, TTLL10, NMNAT1, CERS2, MSH4, TUFT1, EDN2, VCAM1, PARP1, NUP210L, CCDC181, ARHGEF2, POU5F1B, ECE1, DENND1B, TMEM125, LRIF1, RAVER2, CASP9, LGR6, TRNP1, IFI44, TMEM167B, COP1, IKBKE, B3GALT6, CPT2, CD244, VPS72, APCS, KLHL20, WDR26, PPIAL4C, HCN3, GCLM, ZDHHC18, PRKCZ, PLPP3, GSTM5, HIPK1, KIAA2013, NR5A2, TMEM63A, NIPAL3, SMYD2, RNF19B, CCDC18, TNFSF4, RXFP4, ACKR1, CDCA8, TTC22, ZBTB8A, C1QA, RPE65, REG4, KCNN3, PLPPR4, TUT4, HENMT1, MACO1, WASF2, SYDE2, CCNL2, GLMP, ETV3, MPZ, PGLYRP3, ORC1, RGS8, FUCA1, TNFRSF9, MKNK1, USF1, HSD3B1, DNALI1, TXNIP, FNDC5, RPS27, LRRC39, MEF2D, EIF4G3, PI4KB, RHOC, CD1A, YTHDF2, FBXO42, RUSC1, H2AC20, PPIE, LAMTOR5, CYP4Z1, ZMYND12, DDOST, EPB41, SH2D5, MIXL1, SNRPE, OR6K3, GFI1, MEX3A, WNT4, MTX1, PTGFRN, DNASE2B, PMVK, GPR52, EPS15, C1orf146, CD101, UBE2J2, RABGAP1L, KPRP, SH3BGRL3, SESN2, ATXN7L2, TMEM59, PLA2G2A, ZSCAN20, LCE3C, MICOS10, TSPAN1, MFN2, SPRR2E, RPL5, MRPS14, ABL2, CFHR4, SLC30A1, CA14, LPGAT1, FDPS, ETNK2, TSHB, ECHDC2, PTPN14, GPATCH4, RNF186, TP53BP2, PRPF3, CD58, DHX9, PAQR6, EIF2D, ZBTB17, HRNR, DMBX1, SPOCD1, CYP4X1, OXCT2, OSCP1, TBX19, ZBTB8B, MTMR11, XCL1, HPCAL4, LDLRAP1, CACYBP, DNM3, PRAMEF13, MCL1, PINK1, TMEM39B, IPO13, ZYG11B, NBPF9, DHCR24, LCE3E, SPATA6, NMNAT2, SETDB1, ALG14, GPR161, TDRD10, SLAMF9, GLMN, H4C15, PBX1, MYSM1, ZYG11A, FAM163A, EEIG2, CEP350, BCL10, LRRC8B, METTL13, CSF3R, LRRC7, LCK, TIE1, ACAP3, SLAMF7, PPIAL4A, C1orf94, OR4F5, RUMY2, ARPC5, BMP8A, PIGK, CACNA1S, CAMSAP2, INTS7, APOBEC4, CSF1, PAPPA2, USP33, PLA2G4A, ACTL8, OR10J1, KPLCE, SLC2A1, SLC45A1, PLA2G2E, ASB17, CCDC30, CNTN2, PADI2, C1orf226, IARS2, JAK1, FAM20B, C1orf21, YOD1, SIKE1, UBXN10, H3C13, IFI44L, NPPB, MAEL, UHMK1, VPS45, RGS2, ZNF326, MYCBP, CELSR2, POGK, PPIH, CIMAP3, NHLH1, SPRR2F, TXLNA, C1orf53, PABPC4, ADAR, TMEM81, FOXD2, SLC30A10, TXNDC12, LCE1E, NPR1, RD3, DUSP12, CAPN8, PITHD1, VHLL, SFT2D2, BCAS2, LYPLAL1, TMEM201, CCT3, RRAGC, FOXE3, ZC3H12A, SLC2A7, THBS3, TRIM45, PGM1, C1orf115, AMY1C, CC2D1B, NVL, GNAI3, HES4, SYT11, CRP, CFH, ITGA10, B3GALT2, KCNC4, PMF1-BGLAP, CRYBG2, PEX10, ATP6V1G3, CCDC28B, MYOC, ZBTB7B, BSDC1, UTP25, AK5, MNDA, S100PBP, THRAP3, CDC20, THEMIS2, KANK4, IQCC, KCNA3, SDE2, PTGS2, TIPRL, KLHL17, LMNA, ZNF684, ASH1L, VAMP4, TRIM63, LIN28A, TOR1AIP1, CYB5R5, SMIM12, H3C15, ARID1A, AGO4, OR6K6, OR6Y1, PPM1J, SF3A3, TTF2, DRAXIN, ILF2, SLC26A9, PRAMEF9, KHDC4, AP4B1, TATDN3, PRAMEF6, GABPB2, LTAP1, ELOVL1, LRRC40, SH2D1B, ENAH, AIDA, HAX1, SCNM1, PLEKHM2, HIVEP3, CENPS-CORT, NGF, CD1C, NADK, NRAS, ENO1, CTSK, LAD1, TSEN15, SYF2, CLCA1, GTF2B, SDHB, CREG1, GJA4, LAMB3, LMOD1, CTSE, DNAJC11, PRAMEF14, IFNLR1, PRUNE1, TIMM17A, PLOD1, FNBP1L, ST6GALNAC5, ARHGEF10L, CELA3A, GJB4, FCER1G, TNN, LEFTY2, FCRL4, CDC73, CCDC17, BTF3L4, TCEANC2, OSBPL9, SPRR1A, PAQR7, PRAMEF5, GNB1, HPCA, TMEM278, YIPF1, TARS2, NIBAN1, PLA2G2C, PHACTR4, MIGA1, ARHGAP29, FMO1, MEGF6, ATAD3B, SLC41A1, TNFRSF25, ZNF644, EXTL2, WDR47, MED18, CSDE1, ELAPOR1, CAMK2N1, DDR2, YBX1, CAPZA1, CREB3L4, EPHX4, CCDC27, ASPM, MYCL, MPC2, IFI6, EFNA4, ZMYM4, FCGR3A, ANKRD34A, ARHGEF16, MUL1, MROH9, COLGALT2, CTTNBP2NL, RBMXL1, SAMD11, SLAMF1, RAB13, SERPINC1, IGFN1, SYTL1, VAMP3, CDC42, PRPF38A, PTGFR, USP21, TNNT2, ADIPOR1, PIK3C2B, COQ8A, PDZK1IP1, FCGR1A, PPP1R12B, FOXD3, OR10J5, RGS4, RBM8A, TMEM82, KCNJ9, MLLT11, CRTC2, CEP104, CCDC163, LPAR3, AXDND1, APOA2, PRAMEF1, KIAA0040, GPATCH3, OR4F29, METTL18, LYPLA2, UTP11, COA7, CAMK1G, DPYD, CLDN19, POGZ, LIN9, BTBD8, ADGRB2, MACF1, ATP1B1, FBXO28, CNIH3, INSL5, CYB5R1, NTMT2, PSRC1, TDRD5, C1orf122, KYAT3, MATN1, PANK4, MMEL1, MTF1, TMEM53, TPR, LCE2A, ATP6V0B, AURKAIP1, CCDC185, CD1B, RBBP5, DCAF8, CACNA1E, MGST3, C1orf50, AMY2B, POU2F1, STIL, ANP32E, MASP2, ARHGEF19, PRAMEF2, DNTTIP2, DENND2C, PLPPR5, CD55, GNG12, C1QC, NUF2, PSEN2, ATAD3C, FCRL5, AGL, ATP1A4, MYOG, ZC3H11A, CDC14A, NOS1AP, PRKAA2, UTS2, RCAN3, USH2A, UBQLN4, ALPL, ZBTB40, CDK18, OR10T2, RGS1, ESRRG, RHBDL2, GLRX2, EIF2B3, UAP1, LRRC71, PLEKHG5, S100A7, SLC45A3, TMCO2, ENTREP3, PPOX, DENND4B, INAVA, BRINP2, TTC34, MROH7, ASAP3, PRAMEF10, HCRTR1, AMPD2, PYGO2, ICMT, TCEA3, PIGM, DNAH14, CZIB, PARK7, GBP1, AKR7L, BRDT, OR10K2, SLC16A4, FCAMR, UQCRHL, PPIAL4G, VANGL1, HP1BP3, GPR25, PDIK1L, GABRD, NDUFS5, GNL2, MDM4, DAB1, MINDY1, CRABP2, ATP5IF1, COPA, ANKRD13C, RSRP1, KHDRBS1, CTH, LENEP, THEM4, SNX7, ZNF593, HS2ST1, KDM4A, CLCNKB, NBPF15, LCE1A, KCNA10, RNF223, FCRL2, HECTD3, LAMC1, SELE, MRPL9, FCGR3B, CD1E, CYB561D1, ACBD3, CENPL, SYT2, CD46, PHC2, SRARP, MAN1A2, RBM15, IER5, SLFNL1, VPS13D, IL12RB2, LURAP1, LCE1F, ABCA4, GBP3, CAPN2, VSIG8, PRAMEF18, JTB, PTPRF, SRSF11, SLC71A1, CD164L2, PPFIA4, PATJ, CELA2B, PM20D1, LCE2D, S100A16, RABIF, GJB3, MAD2L2, RTCA, PEX19, UROD, BNIPL, RIMS3, S100A4, MIB2, TIPE2, KLHDC8A, GON4L, ZNF687, SPATA46, SYT6, HFM1, DDI2, FASLG, GSTM1, PALMD, WDR3, ISG15, IL22RA1, COL24A1, CHIA, OLFML2B, NEK2, IGSF21, TNFAIP8L2-SCNM1, SPRR2A, S100A3, MRPS21, RUMY1, INTS11, PIK3CD, PSMD4, TOMM40L, ALDH4A1, GPR157, FGR, FBXO2, TENT5C, ANGPTL7, C1orf162, CFAP141, C1QTNF12, L1TD1, IL6R, PEX11B, RPF1, SPRR1B, ANKRD35, PIGC, HORMAD1, REN, TOR1AIP2, CNIH4, KLF17, PRDM16, H3-3A, ELF3, ANXA9, NHSL3, RLF, AJAP1, HOOK1, LHX9, PEAR1, PTPN22, GPX7, RPRD2, KIAA0319L, TAS1R2, TMEM234, SLC9A1, BEND5, ACTRT2, DUSP10, DEPDC1, AMPD1, RIMKLA, CHI3L1, UBIAD1, USP1, AGO1, GNAT2, RALGPS2, FCGR2B, UQCRH, IRF6, RAP1GAP, KIRREL1, ERRFI1, POMGNT1, HAPLN2, RGS5, TMEM183A, GMEB1, PTPRU, CASZ1, CYP4B1, DNAJB4, F5, OR4F3, MYBPH, CSRP1, EPRS1, CLCC1, ATAD3A, CD52, POLR3C, LIX1L, SHISA4, TADA1, KCND3, STXBP3, MIIP, MAGI3, SCP2, ATP5PB, CADM3, EXO5, PYHIN1, USP48, VWA5B1, GBP5, VAV3, OR10X1, ARMH1, KDF1, LHX4, RORC, ATP1A2, USP24, ECM1, SRSF10, CHD5, UBE4B, SEMA6C, CD5L, MAP3K6, MEAF6, PACC1, DLGAP3, NUAK2, ZRANB2, ALG6, OR10R2, ZCCHC17, GPHRA, ACADM, CLK2, NFIA, GRIK3, HYI, NOC2L, NFYC, TMEM35B, FCRLA, CD247, TTLL7, LHX8, ETV3L, PTAFR, HLX, GPR88, LCE2B, IL19, OVGP1, PFKFB2, H6PD, PKLR, TTC39A, NT5C1A, TEDDM1, SLC19A2, GPATCH2, CNN3, LRRC47, C1orf54, DPH2, NECAP2, SLC22A15, MAPKAPK2, DCST1, CLSPN, SHC1, VASH2, COL8A2, NBPF4, TYW3, SV2A, CLCNKA, ALX3, RCC2, TPRG1L, KIF14, NPL, FCRLB, MYBPHL, PSMB4, TMEM69, PADI3, MXRA8, ZFYVE9, PAX7, KCNH1, HMGCL, AUNIP, SYNC, SNAPIN, BTG2, CRNN, LAX1, SLC66A1, TTC4, FCER1A, TMED5, DUSP23, CELF3, ARHGAP30, AADACL4, LAPTM5, AKIRIN1, MICOS10-NBL1, MTOR, MORN1, ITGB3BP, PROK1, TRMT1L, BROX, IFFO2, RGS21, CELA3B, ZSWIM5, LCE1B, LRRC8D, PARS2, YARS1, ATP1A1, CLIC4, STX12, C1orf141, PCSK9, LRRIQ3, HEYL, APH1A, RGS16, CTNNBIP1, EPHA2, EIF3I, HES2, MOB3C, CROCC, LEFTY1, PUSL1, GPR3, E2F2, RIIAD1, CTSS, SLC25A33, FMO3, KIFAP3, FBXO44, PLA2G2F, GJB5, KIAA1614, F3, ANKRD45, CCN1, PRMT6, PHTF1, NSUN4, SPRR4, MIER1, RHEX, RCSD1, SDHC, PIK3R3, GLUL, CYP4A22, NDC1, PTP4A2, NCMAP, SLAMF8, IL24, FMO2, HSPB7, DPT, ARL8A, FLVCR1, CELA2A, DBT, GORAB, WLS, S100A13, SPATA45, ATP2B4, PNRC2, WNT2B, PER3, RPS8, DIRAS3, CATSPER4, SWT1, ANGPTL3, LEPR, GNG5, MR1, NUDT17, HHIPL2, SERINC2, CR1L, CD84, KCNA2, CIMAP2, ATG4C, GOLPH3L, HTR6, PLEKHA6, GPA33, DNAJC16, CASQ1, SEMA4A, MANEAL, LCE6A, SOX13, MAST2, DCDC2B, OLFM3, TRAPPC3, HDGF, RNPEP, BMP8B, SELENON, UBAP2L, HSPA6, CD2, SDF4, HES3, ACOT11, ASTN1, NAV1, TACSTD2, KIF2C, SLAMF6, CFHR2, NKAIN1, C4BPB, SCNN1D, TMEM240, NEK7, DDX59, PSMB2, SMCP, FAM151A, DFFA, RWDD3, CD160, TEKT2, LRRN2, SLC35A3, RAB29, NTNG1, COL9A2, FAM76A, KCNJ10, GDAP2, DEGS1, TM2D1, AKR7A3, SPRR2B, TNFRSF4, OMA1, IQGAP3, NBPF10, KIF17, LCE3A, KCNAB2, GSTM2, KDM1A, PADI1, MMP23B, PRAMEF12, EPHB2, MTHFR, TCHHL1, LRP8, FOXJ3, KLHDC9, MAP7D1, DMRTA2, SLC30A7, ZNF683, SLC35D1, MAGOH, MCOLN3, GJA5, EYA3, LBR, SNRNP40, TMEM79, NBPF14, ZMYM6, ABCD3, RNF207, STUM, FNDC7, RAB3GAP2, NR1I3, CHTOP, GATAD2B, RNF11, BPNT1, CFAP45, NFASC, PPIAL4E, PBXIP1, RHCE, SLC44A3, EVA1B, ERICH3, LRRC52, RRP15, CTPS1, TINAGL1, IGSF8, DMRTB1, ITLN2, WRAP73, ADAM30, KCNK2, ENSA, OTUD7B, TSLIG1, RASAL2, RNPC3, THEM5, STRIP1, SVBP, GBA1, ATP13A2, MPZL1, CTBS, PRDM2, SLC2A5, ATF6, KLHL21, MCOLN2, UBE2T, CDC42BPA, PRELP, CD34, H2AC18, IGSF9, COL11A1, AMY2A, AGMAT, LEMD1, CPLANE2, SGIP1, TESK2, SELP, TMEM9, C1orf210, TMCO1, SHISAL2A, METTL25B, RGS18, SF3B4, RPS6KA1, SUCO, WARS2, SHCBP1L, KCNQ4, CFAP74, PRAMEF19, PLA2G5, IVL, G0S2, DCST2, HPDL, AHDC1, SERTAD4, CLSTN1, SFPQ, ADAM15, SEC16B, GPR37L1, PDC, OR10Z1, PRAMEF8, TTC24, HES5, LELP1, HDAC1, RC3H1, RNF115, RERE, SELL, TLCD4-RWDD3, SLC25A34, PRAMEF17, GPSM2, PYCR2, CLCA2, RGS13, CALML6, SCMH1, LDLRAD2, DENND2D, NOTCH2, CHD1L, OR6P1, TAF1A, RPL22, FAM78B, DAP3, GPBP1L1, CHRNB2, ZNF281, DOCK7, DPH5, KAZN, AKR1A1, UBR4, DYNLT4, FCMR, TAS1R3, EFNA3, RGL1, KLHL27, HSD11B1, PLA2G2D, FHAD1, HJV, YRDC, PRKAB2, GRHL3, PPCS, H2AC19, TMEM222, PDE4B, DIO1, RXRG, MARK1, BRINP3, C1QB, DR1, FAM167B, CDA, HSD3B2, TMEM51, BTBD19, SASS6, PLK3, SLC39A1, IFI16, ERMAP, MOV10, TSSK3, ESPN, SERBP1, TMCC2, VTCN1, RUNX3, FCGR2C, ZBTB48, PUM1, ZMYM1, SRRM1, NBPF3, EXOSC10, BCL9, IL10, PHLDA3, CD53, CRB1, LCE3D, LDLRAD1, TNFSF18, DHDDS, S100A5, SSR2, MED8, DIPK1A, GALE, TAF13, QSOX1, HMGCS2, CYP2J2, TSPAN2, AMIGO1, HMCN1, SSU72, NDUFS2, FCGR2A, OR10K1, IPO9, MFAP2, HTR1D, PADI6, RAB3B, AMY1B, DCLRE1B, ANGPTL1, SNIP1, PRR9, MSTO1, ATP8B2, MTF2, C4BPA, PKN2, S100A6, FAF1, S100A8, SMG7, RBBP4, INKA2, FABP3, RHD, TOE1, CFAP107, C2CD4D, MAN1C1, CFHR5, CRCT1, SZT2, TNFRSF18, CA6, KLHL12, FIRRM, NRDC, KCNT2, STMN1, HHAT, ZBTB37, SRGAP2, FBXO6, PRRX1, CENPF, CYP4A11, DISP3, DFFB, RSBN1, PRPF38B, BLZF1, MECR, KIF21B, TFAP2E, MYOM3, ZFP69, VANGL2, LCE1C, TLR5, PIGR, RNF2, SLC1A7, EMC1, TSTD1, INTS3, PCP4L1, H3C14, AGTRAP, S100A10, ST3GAL3, BGLAP, CLCN6, TGFB2, AK4, NPHS2, ODR4, KNCN, NPPA, SNX27, GIPC2, PRXL2B, LRIG2, MUC1, KRTCAP2, C8B, CKS1B, SORT1, PAFAH2, NCSTN, NCDN, ELK4, HAO2, GARIN4, CGN, RGSL1, HSPG2, TRMT13, SSX2IP, TMEM50A, AKR7A2, DISP1, ADGRL4, TRAF3IP3, GLIS1, MRPS15, TAGLN2, POU3F1, TSACC, CIART, FMO5, ADGRL2, CDCP2, MIA3, PSMA5, SPRR3, NUCKS1, FAM110D, STPG1, POLR3GL, RASSF5, CFAP144, RO60, GBP4, TMEM52, GJA9, TRIM46, XPR1, SPRR2D, AIRIM, KLHDC7A, DNAI3, HMGN2, RAB42, MNMIP1, PLXNA2, SH3GLB1, SYT14, RABGGTB, SPRR2G, PTGER3, NEXN, GBP6, AVPR1B, BCAR3, RPAP2, PROX1, WDTC1, UBE2Q1, NUDC, P3H1, H2BC21, BCAN, PLCH2, FLG2, DCAF6, PRDX1, LAMC2, CDC42SE1, PRRC2C, CHIT1, MRTO4, C1orf105, AKNAD1, ARTN, CNR2, S100A14, GBP2, TNFRSF1B, FAAH, NHLH2, PTPN7, ADAMTS4, YY1AP1, CCDC24, SLC25A44, ERI3, AMY1A, ZBTB41, KISS1, SUSD4, ROR1, LMX1A, GJA8, ZNF697, ADCY10, BARHL2, ATPAF1, XCL2, CIROZ, PRAMEF4, TRNAU1AP, SRGAP2B, TMEM61, GPN2, LINGO4, SRM, FMOD, NASP, NR0B2, LMO4, FAAP20, ADAMTSL4, NECTIN4, RCC1, FGGY, SLC27A3, CTRC, ACP6, PGLYRP4, CSMD2, AHCYL1, CEP85, PPIAL4F, SRSF4, SLC6A9, ZFP69B, C1orf159, C1orf185, ATF3, EXTL1, DEDD, DHRS3, STK40, PHF13, NIT1, FYB2, MRPL24, ST6GALNAC3, LCE5A, PTBP2, TNFRSF14, IGSF3, CDK11A, LEPROT, CITED4, TRIT1, PEA15, ITLN1, FBLIM1, GOLT1A, LZIC, RAP1A, TMEM200B, MFSD2A, JUN, PFDN2, CDC7, PHGDH, ISG20L2, ZNF648, KDM5B, TBX15, FLAD1, EFCAB7, SEC22B, RBP7, GBP7, KIF1B, SFN, KCTD3, RFX5, NENF, EPHA8, SLC30A2, SZRD1, RNASEL, OR6N2, OR6N1, GUCA2A, SYCP1, CCDC190, TMCO4, SLC50A1, AGO3, PODN, PRAMEF20, TAS1R1, PEX14, SCYL3, ADORA3, PRG4, PPT1, PPP1R8, EVI5, HMGB4, C1orf56, AADACL3, RIT1, S100A7A, MUTYH, SLC35E2B, DVL1, INSRR, LUZP1, KPNA6, NBPF1, ELAVL4, LYSMD1, FUBP1, OPRD1, NPHP4, C8A, PTPRC, FAM177B, NES, RPTN, B4GALT3, PRAMEF7, NTRK1, PPIAL4D, LY9, EPS8L3, CEPT1, DRAM2, S100A12, GPR153, KTI12, SPATA17, C1orf216, TNFRSF8, GPR61, DNAJC8, LRRC8C, OR6K2, LRRC38, ILDR2, IL23R, EBNA1BP2, FMO4, H2AC21, C1orf87, OAZ3, WDR77, CAPZB, LCE1D, NAXE, HNRNPCL1, CDKN2C, TLCD4, GSTM3, CR2, DNAI4, OR4F16, FNDC10, AIM2, PLEKHO1, OLFML3, TPM3, DMAP1, NCF2, FHL3, SH2D2A, PRAMEF11, F11R, MMACHC, ALDH9A1, UCK2, TGFBR3

Column: 41467_2022_34523_MOESM11_ESM.xlsx-Recurrence_del_genes_conf_90-13q14_2
Caption: by tumor type (Fig. 2c, d; Supplementary Figs. 4f, g and 5a–d; Supplementary Data **9**)  Dataset 9
Genes (223): ELF1, FAM124A, SMAD9, FREM2, DHRS12, NDFIP2, CPAP, LRCH1, FAM216B, UFM1, UBL3, SACS, TUBA3C, KBTBD7, KCNRG, AMER2, ALG5, RFXAP, CRYL1, NHLRC3, MEDAG, MYCBP2, RBM26, IL17D, RPL21, NBEA, TRIM13, RGCC, CYSLTR2, DIS3, MTUS2, TPTE2, PDX1, KLF12, RCBTB2, LNX2, RNF6, DCLK1, CLN5, TPT1, GPR12, C1QTNF9B, PROSER1, KLF5, GTF2F2, CNMD, FRY, C1QTNF9, PCDH9, SPART, CAB39L, RXFP2, RNF17, TBC1D4, MAB21L1, EDNRB, LMO7, TEX26, RB1, MRPL57, ARL11, PARP4, GTF3A, TDRD3, ZC3H13, KCTD4, POU4F1, GPALPP1, FOXO1, ATP7B, RCBTB1, GJA3, PRR20C, MRPS31, DLEU7, POMP, LPAR6, SUCLA2, COG3, MTRF1, MZT1, SERPINE3, ENOX1, FGF9, TTL, TNFRSF19, KLHL1, DIAPH3, OLFM4, FNDC3A, POLR1D, ZMYM2, PRR20D, CCNA1, CCDC122, SPATA13, UTP14C, CDK8, BORA, SETDB2, DNAJC15, PDS5B, FLT3, PSPC1, GJB6, NEK3, NUP58, VWA8, TMEM272, SPRY2, RASL11A, MED4, URAD, TNFSF11, PAN3, MIPEP, NUFIP1, CCDC70, NAA16, SUPT20H, PRR20A, SLC25A15, MTIF3, SLAIN1, ATP12A, WBP4, GSX1, PCDH20, MTMR6, KPNA3, IFT88, LATS2, EEF1AKMT1, HTR2A, COMMD6, PCDH8, SERP2, TRPC4, INTS6, SLITRK5, ALG11, KL, EPSTI1, SIAH3, RNASEH2B, CPB2, FLT1, ZAR1L, B3GLCT, STARD13, STOML3, SLC25A30, PABPC3, CDADC1, KBTBD6, LACC1, EBPL, HNRNPA1L2, CCDC169, N4BP2L1, ESD, PIBF1, OBI1, DGKH, MPHOSPH8, UCHL3, SOHLH2, ITM2B, FBXL3, NUDT15, USP12, SLITRK1, CDX2, CBY2, VPS36, PHF11, ERICH6B, SLITRK6, WASF3, SERTM1, HSPH1, SAP18, SUGT1, XPO4, BRCA2, HMGB1, SCEL, TSC22D1, EXOSC8, COG6, SHISA2, DACH1, PRR20E, ZMYM5, KCTD12, RUBCNL, CSNK1A1L, KATNAL1, POSTN, ATP8A2, USPL1, GJB2, THSD1, MLNR, NEK5, PCDH17, AKAP11, ZDHHC20, CKAP2, MICU2, RFC3, PRR20B, SGCG, LHFPL6, WDFY2, SLC46A3, LCP1, SKA3, N4BP2L2, CCDC169-SOHLH2, SLC7A1, SPRYD7, ALOX5AP

Column: 41467_2022_34523_MOESM11_ESM.xlsx-Recurrence_del_genes_conf_90-20q11_23
Caption: by tumor type (Fig. 2c, d; Supplementary Figs. 4f, g and 5a–d; Supplementary Data **9**)  Dataset 9
Genes (87): E2F1, EDEM2, BPI, RPN2, EPB41L1, SLA2, TP53INP2, SACK1D, NFS1, ERGIC3, BPIFA3, PXMP4, EIF2S2, TGIF2, RBL1, CTNNBL1, CEP250, LBP, BPIFA2, MTCL2, TLDC2, MYL9, BLCAP, KIAA1755, PPP1R16B, AAR2, RBM39, NECAB3, ITCH, CBFA2T2, DYNLRB1, GHRH, MANBAL, TRPC4AP, SRC, DLGAP4, BPIFB4, RALGAPB, SAMHD1, SNTA1, MYH7B, RBM12, DHX35, PIGU, ACTR5, GSS, ASIP, NNAT, SPAG4, SCAND1, CNBD2, TOP1, GDF5, NCOA6, DSN1, ARHGAP40, PHF20, SLC32A1, BPIFB1, ADIG, CHMP4B, MROH8, MAFB, ZNF341, ROMO1, AHCY, RPRD1B, C20orf173, EIF6, MAP1LC3A, SACK1C, UQCC1, PROCR, MMP24, TTI1, RAB5IF, CPNE1, GGT7, BPIFA1, VSTM2L, RALY, CDK5RAP1, C20orf144, NDRG3, TGM2, ACTL10, ACSS2

Column: 41467_2022_34523_MOESM11_ESM.xlsx-Recurrence_del_genes_conf_90-1q44
Caption: by tumor type (Fig. 2c, d; Supplementary Figs. 4f, g and 5a–d; Supplementary Data **9**)  Dataset 9
Genes (159): OR2L13, LIN9, OPN3, OR1C1, ERO1B, EDARADD, OR2M4, HEATR1, GCSAML, PCNX2, KMO, RAB4A, RGS7, RHOU, SNAP47, EGLN1, CATSPERE, GALNT2, ZP4, NLRP3, PARP1, OR2C3, SH3BP5L, COA6, OR2M3, ZNF670, TAF5L, MIXL1, OR2L3, GUK1, PRSS38, OR2M2, ZNF695, ARID4B, LYST, OR2T12, EXOC8, OR2M5, OR2T10, MAP1LC3C, OR2T6, GPR137B, CHRM3, IBA57, OR2B11, OR2T35, OR2T27, OR14A16, H3-4, OR14C36, RYR2, PGBD5, TRIM58, PGBD2, KIF26B, MRPL55, H2BC26, OBSCN, ACTN2, SPMIP3, SDCCAG8, URB2, PSEN2, ZNF692, TRIM11, SMYD3, OR14I1, OR2G6, OR2M7, RBM34, OR2AK2, ZNF496, C1orf35, GJC2, OR2G3, OR2T29, B3GALNT2, AHCTF1, ZBTB18, COG2, TFB2M, HNRNPU, FSAF1, ZNF669, CHML, ABCB10, SIPA1L2, ZNF678, CAPN9, C1orf198, GNPAT, CCSAP, OR2T2, GGPS1, LGALS8, OR2L2, ITPKB, CDC42BPA, DISC1, GNG4, ARV1, OR2T3, EXO1, VN1R5, TRIM17, KCNK1, ADSS2, H2AC25, OR2G2, AKT3, DRC8, TARBP1, OR2T33, ZNF672, CNST, MTR, STUM, OR11L1, COQ8A, TBCE, PLD5, TSNAX, OR2T8, NUP133, OR2T11, FH, WNT9A, AGT, WDR64, OR2T34, OR2T4, ZNF124, MAP10, NTPCR, ACTA1, OR2T5, WNT3A, OR2L8, NID1, OR2T1, COX20, GREM2, SPRTN, CEP170, JMJD4, SCCPDH, OR6F1, DESI2, OR13G1, ARF1, FMN2, TOMM20, TRIM67, RNF187, TTC13, OR2W3, SLC35F3, FAM89A, IRF2BP2

Column: 41467_2022_34523_MOESM11_ESM.xlsx-Recurrence_del_genes_conf_90-3p21_2
Caption: by tumor type (Fig. 2c, d; Supplementary Figs. 4f, g and 5a–d; Supplementary Data **9**)  Dataset 9
Genes (327): SNRK, GPX1, STIMATE-MUSTN1, CACNA2D3, TREX1, IMPDH2, CLEC3B, ZBTB47, ABHD14A, ACTR8, FRMD4B, CSPG5, STAB1, KLHL18, CLDND1, OR5H2, HYAL2, CADM2, TMIE, MANF, TAFA4, NSUN3, DHFR2, OR5K1, MAP4, MAPKAPK3, ACOX2, SLC25A20, LIMD1, USP4, DCAF1, ABHD14B, TMA7, PDHB, HEMK1, LSMEM2, CCR3, HIGD1A, MYL3, CYP8B1, OR5H6, CCK, FILIP1L, SLC26A6, GMPPB, HYAL1, ZNF197, HESX1, IHO1, PDE12, IL17RB, AMT, SEMA3F, IQCF3, ADGRG7, HYAL3, TGM4, RHOA, INKA1, APEH, IP6K2, NKTR, FAM107A, SFMBT1, SPINK8, PLXNB1, DNAH1, ARL6, DHX30, TRAK1, RIOX2, ZNF589, CFAP20DC, NBEAL2, RASSF1, C3orf49, LAMB2, PROK2, ABHD6, CXCR6, RBM5, SUCLG2, WDR6, TCTA, UQCC5, LMOD3, SEMA3B, ZDHHC3, CCRL2, DCBLD2, TRAIP, DNAH12, GASK1A, LYZL4, TMEM89, GNAI2, RPP14, VIPR1, KLHL40, NICN1, CHDH, SPCS1, RBM6, IL17RD, VGLL3, GNAT1, SHQ1, CCDC12, WDR82, SLC25A26, C3orf62, SLMAP, ALAS1, KBTBD8, USP19, ANO10, ZNF502, SCAP, UBA3, PPP4R2, DUSP7, ABHD14A-ACY1, ITIH4, KLHDC8B, CADPS, SYNPR, LNP1, LRRC2, CDCP1, GLT8D1, MAGI1, GNL3, PTH1R, CCDC51, FBXW12, MST1R, EPHA3, RPL29, IP6K1, MST1, CGGBP1, ZNF654, TBC1D23, GRM2, UQCRC1, ITIH1, ZKSCAN7, SPATA12, EOGT, TAFA1, NT5DC2, OR5H1, LRIG1, ZNF35, THOC7, PDZRN3, GLYCTK, PPM1M, CDHR4, COL7A1, KIF15, ZNF662, ERC2, GPR15, CCR1, IFRD2, C3orf18, GXYLT2, TWF2, UCN2, EBLN2, GPR62, GPR27, KIAA1143, PBRM1, PRSS50, FHIT, KIF9, COL8A1, SEC22C, OR5H15, KRABD1, GBE1, ROBO1, TOPAZ1, CCDC66, ADAMTS9, BSN, RAD54L2, ST3GAL6, CEP15, CISH, ARF4, PHF7, CELSR3, IQCF6, PXK, DCP1A, ZNF660, CMSS1, CCR5, ABI3BP, SEMA3G, ROBO2, NME6, ARL13B, POU1F1, PRKAR2A, PCBP4, TMEM45A, PRICKLE2, LTF, DNASE1L3, TKT, SS18L2, NPRL2, SLC38A3, C3orf38, NIT2, CPOX, RBM15B, WNT5A, PTPN23, APPL1, GABRR3, ARHGEF3, HTR1F, DAG1, PARP3, SACM1L, TOMM70, DOCK3, ALS2CL, CCR9, POMGNT2, BAP1, RTP3, ABHD5, OR5K4, SLC6A20, ELP6, SHISA5, LZTFL1, ZNF501, XCR1, CDC25A, MITF, SNTN, NISCH, QRICH1, SELENOK, STIMATE, SMARCC1, P4HTM, AMIGO3, ACY1, ITIH3, UBA7, OR5H14, KCTD6, CAMP, PFKFB4, ARIH2, CYB561D2, POC1A, OR5K2, NCKIPSD, TFG, OR5AC2, OR5K3, IQCF1, ZNF717, FEZF2, TMEM115, PTPRG, RYBP, MUSTN1, ZNF445, LARS2, HHATL, FAM3D, MON1A, ATXN7, RNF123, CACNA1D, CACNA2D2, EIF4E3, CCDC71, TEX264, TCAIM, RRP9, IQCF5, CAMKV, TASOR, TUSC2, DALRD3, EXOSC7, CNTN3, FOXP1, NDUFAF3, CHMP2B, ASB14, ARL6IP5, DENND6A, SETD2, EPHA6, STX19, LRTM1, PRKCD, CRIPTO, RFT1, CCDC13, FLNB, FRG2C, ATRIP, NEK4, IQCF2, FYCO1, PSMD6, TMF1, PROS1, ZMYND10, CCR2, TMEM42, TNNC1, TMEM158, TLR9

Column: 41467_2022_34523_MOESM11_ESM.xlsx-Recurrence_del_genes_conf_90-21q22_3
Caption: by tumor type (Fig. 2c, d; Supplementary Figs. 4f, g and 5a–d; Supplementary Data **9**)  Dataset 9
Genes (91): BRWD1, DIP2A, KRTAP10-2, ICOSLG, HSF2BP, DNMT3L, WDR4, TFF1, ZBTB21, ITGB2, RRP1B, FTCD, KRTAP12-2, PRDM15, S100B, UBE2G2, ADARB1, KRTAP10-8, AGPAT3, MCM3AP, CFAP410, KRTAP10-9, NDUFV3, GATD3, AIRE, POFUT2, COL6A1, LRRC3, KRTAP10-3, KRTAP12-3, CSTB, MX1, IGSF5, PCP4, HMGN1, KRTAP10-11, UBASH3A, KRTAP12-4, BACE2, SLC19A1, CRYAA, PDE9A, C2CD2, RSPH1, LCA5L, SIK1, PCNT, KRTAP10-1, TRPM2, PDXK, SH3BGR, PTTG1IP, TRAPPC10, DSCAM, C21orf58, U2AF1, TSPEAR, CBS, TMPRSS2, KRTAP12-1, KRTAP10-12, PWP2, KRTAP10-5, RRP1, COL18A1, PFKL, LSS, PCBP3, SLX9, KRTAP10-6, COL6A2, ABCG1, UMODL1, B3GALT5, PKNOX1, KRTAP10-10, SPATC1L, TFF3, RIPK4, PSMG1, YBEY, TMPRSS3, SUMO3, KRTAP10-7, MX2, SLC37A1, KRTAP10-4, TFF2, GET1, FAM3B, PRMT2
